Gene lists read by software from the paper's tables and supplementary files (Rummagene). Names were converted to human gene symbols, whatever the organism studied; row order is not kept.

Genes (231): ABCG2 ACTA2 ACTG2 ADAM22 ADGRE1 AGRN AHSP ALAS2 ALB ALDH1A3 ALPL ANK3 AQP1 ARHGAP5 ARHGEF37 ARR3 ASB14 ASS1 ATP2B3 ATP5IF1 ATP5MK AZIN2 AZU1 B4GALNT1 BAAT BCL2L1 BST2 CACNA1D CALD1 CAMK2B CAMKV CASKIN1 CAVIN1 CCL27 CD177 CD5L CDKL4 CFAP161 CHAC2 CIDEC CLCN1 CMPK2 CNGB1 CNN1 CNRIP1 COL1A1 COL4A1 COLQ CPLX2 CRISP3 CRYBA4 CSMD1 CXCL10 DAB2 DDO DENND2B DES DGKH DHX58 DLC1 DMTN DOK7 DPYSL3 DUSP15 DUSP26 DYRK3 ELAVL3 EMILIN1 EPB42 EPOR EPS8 ERLN ERMAP FAM111B FER1L5 FIGNL2 FKBP1B FLT1 FMN1 FMO2 FOS FOXS1 GJA5 GNAL GPR62 GPRC5C GPX2 GUCY1A1 HBM HEMGN HES2 HES4 HOXC9 HRCT1 HS6ST2 HSF2BP HTR2A HYDIN ICAM4 IFI44 IFI44L IFI6 IGFBP6 IRF7 ISG15 ISG20 ITGA9 IZUMO1 KCNH6 KCNJ11 KEL KISS1 KLF4 LAPTM4B LCN2 LGI4 LMNA LRRC49 LTF MARCO MGP MMP2 MMP9 MMRN1 MPO MS4A3 MTMR7 MUSTN1 MX1 MX2 MYLK MYMK NACC2 NAV3 NCAM1 NETO2 NOS1 NPY1R NTM OC90 OLFM4 PADI6 PDE11A PDE6A PDLIM1 PFKM PGAP6 PGLYRP1 PHF24 PHOSPHO1 PHOX2A PID1 PKD2L1 PLCE1 PMEL PODXL2 PRTN3 PTGIR PTPRO PTX3 QPCT RAB26 RAB3IL1 RAI2 RBM46 RBPMS2 RETN RGS20 RHAG RHCE RIGI RIPOR3 RNF213 RNLS RSAD2 RTP4 S100A14 SAMD14 SEMA3G SEMA6B SERPINA11 SH3BGR SH3BGRL2 SLC17A7 SLC44A4 SLC4A1 SLC6A4 SLC7A8 SLFN11 SLFN14 SLIT1 SLIT3 SOX6 SPINK7 SPTA1 STMN2 STUM SULT2B1 SYNPO2 TAGLN TCF21 TCN1 TEK TENM4 TFF2 THBD TMCC2 TMEM17 TMEM255A TMOD1 TMPRSS2 TMTC1 TNNT1 TRANK1 TRIM10 TRPV4 TSGA10IP TSKS UNC45B UPB1 UTS2 VLDLR XAF1 YPEL4 ZBP1 ZNF423 ZNF485 ZNF599 ZNF891 ZNFX1 ZSCAN12
Column: pone.0220907.s006.xlsx-S3_Table-Unnamed_1
Caption: S2 and **S3**  Differential expression genes between weaned and control goats.(XLSX)  Click here for additional data file

Paper: PMC6687162
